Paper: PMC10600206
Gene lists read by software from the paper's tables and supplementary files (Rummagene). Names were converted to human gene symbols, whatever the organism studied; row order is not kept.

Column: 41598_2023_Article_45284.nxml--Chemokines
Caption: negatively correlated with most CFs (Table 3), chemokine receptors (Table 4), and MHCs (Table **5**)  The correlation between SLC7A11 expression and chemokine MHCsHLA-DQA2HLA-DQB1HLA-DRAHLA-DRB1HLA-EHLA-FHLA-GTPA1TPA2TAPBP
Genes (19): CCL7, CCL8, CX3CL1, CXCL1, CXCL10, CXCL11, CXCL12, CXCL13, CXCL14, CXCL16, CXCL17, CXCL2, CXCL3, CXCL5, CXCL6, CXCL8, CXCL9, XCL1, XCL2

Column: 41598_2023_Article_45284.nxml--Chemokines_1
Genes (18): CCL11, CCL13, CCL14, CCL15, CCL17, CCL18, CCL19, CCL2, CCL20, CCL21, CCL22, CCL23, CCL24, CCL26, CCL28, CCL3, CCL4, CCL5

Column: 41598_2023_Article_45284.nxml--Receptors
Genes (11): B2M, HLA-A, HLA-B, HLA-C, HLA-DMA, HLA-DMB, HLA-DOA, HLA-DOB, HLA-DPA1, HLA-DPB1, HLA-DQA1

Column: 41598_2023_Article_45284.nxml--Receptors_1
Genes (9): HLA-DQA2, HLA-DQB1, HLA-DRA, HLA-DRB1, HLA-E, HLA-F, HLA-G, OGFOD1, TAPBP
